Paper: PMC5359387
Gene lists read by software from the paper's tables and supplementary files (Rummagene). Names were converted to human gene symbols, whatever the organism studied; row order is not kept.

Column: 10048_2017_509_MOESM4_ESM.xlsx-5_Neuronal_general-Analysis_of_gene_expression_in_the_nervous_system_identifies_key_genes_and_novel_candidates_for_health_and_disease
Caption: full details of human disease and knockout mouse phenotype are provided in Online Resources **4**  List of human diseases associated with genes in each clusters (XLSX 45 kb)
Genes (28): ANK2, ATP1A3, CALM1, CAMTA1, DNAJC5, DNAJC6, DNM1, GABRG2, GRIN1, KCNMA1, KIF5C, MAPT, NECAP1, NTRK2, SCN8A, SERPINI1, SLC6A17, SLITRK1, SNAP25, SNCB, SNRPN, STX1B, STXBP1, SYN1, SYN2, SYNJ1, SYP, TRIM32

Column: 10048_2017_509_MOESM4_ESM.xlsx-6_Astrocytes-Gene
Caption: full details of human disease and knockout mouse phenotype are provided in Online Resources **4**  List of human diseases associated with genes in each clusters (XLSX 45 kb)
Genes (24): AKT2, ALDH5A1, ATP1A2, DTNA, EDNRB, FGFR3, FMN2, GFAP, GJB6, GLDC, HEPACAM, HTRA1, LRP4, MEGF10, MERTK, MLC1, MYO6, NDP, PTPRZ1, SLC1A3, SLC30A10, SLC4A4, TLR3, TPMT

Column: 10048_2017_509_MOESM4_ESM.xlsx-27_Neuronal_DRG-Gene
Caption: full details of human disease and knockout mouse phenotype are provided in Online Resources **4**  List of human diseases associated with genes in each clusters (XLSX 45 kb)
Genes (13): BEAN1, DHH, GCNT2, L1CAM, LRSAM1, NTRK1, PRPH, RET, SCN10A, SCN11A, SCN9A, SLC9A9, TRPA1

Column: 10048_2017_509_MOESM4_ESM.xlsx-30_Neuronal_general-Gene
Caption: full details of human disease and knockout mouse phenotype are provided in Online Resources **4**  List of human diseases associated with genes in each clusters (XLSX 45 kb)
Genes (10): GABRB3, GRIA3, GRIN2B, IL1RAPL1, KCNQ2, LGI1, MBD5, MYT1L, PCLO, TUSC3

Column: 10048_2017_509_MOESM4_ESM.xlsx-37_Neuronal_cerebellum-Gene
Caption: full details of human disease and knockout mouse phenotype are provided in Online Resources **4**  List of human diseases associated with genes in each clusters (XLSX 45 kb)
Genes (6): ALS2, GRID2, NEUROD1, PDE4D, PPP1R17, ZIC1

Column: 10048_2017_509_MOESM4_ESM.xlsx-42_Neuronal_NC_DS-Gene
Caption: full details of human disease and knockout mouse phenotype are provided in Online Resources **4**  List of human diseases associated with genes in each clusters (XLSX 45 kb)
Genes (5): ADCY5, CYLD, NEK2, RARB, RGS9

Column: 10048_2017_509_MOESM4_ESM.xlsx-45_Neuronal_neurons-Gene
Caption: full details of human disease and knockout mouse phenotype are provided in Online Resources **4**  List of human diseases associated with genes in each clusters (XLSX 45 kb)
Genes (8): APCDD1, EDN1, NODAL, NOS3, PLAT, PLTP, SLC19A3, ZIC3

Column: 10048_2017_509_MOESM4_ESM.xlsx-48_Neurons_lung-Gene
Caption: full details of human disease and knockout mouse phenotype are provided in Online Resources **4**  List of human diseases associated with genes in each clusters (XLSX 45 kb)
Genes (7): DLL4, DOCK6, ENG, HMCN1, KDR, PDGFRB, TEK

Column: 10048_2017_509_MOESM4_ESM.xlsx-53_Neuronal_general-Gene
Caption: full details of human disease and knockout mouse phenotype are provided in Online Resources **4**  List of human diseases associated with genes in each clusters (XLSX 45 kb)
Genes (8): ADCY1, ATP2B2, CACNB4, GABRA1, PRKCG, SCN2B, SPTBN2, ZBTB18

Column: 10048_2017_509_MOESM4_ESM.xlsx-85_Microglia-Gene
Caption: full details of human disease and knockout mouse phenotype are provided in Online Resources **4**  List of human diseases associated with genes in each clusters (XLSX 45 kb)
Genes (7): CCL3, CTSC, HGSNAT, HMOX1, IL10, IRAK3, TNF

Column: 10048_2017_509_MOESM4_ESM.xlsx-1_Testis-Gene
Caption: full details of human disease and knockout mouse phenotype are provided in Online Resources **4**  List of human diseases associated with genes in each clusters (XLSX 45 kb)
Genes (103): ACE, ADAT3, ADCY10, AHDC1, AMHR2, APTX, ATL3, ATR, AURKC, B9D1, BBS5, BEST1, C2CD3, CALR3, CATSPER1, CATSPER2, CCDC39, CCDC40, CD46, CDAN1, CDK5RAP2, CEP63, CFHR3, CHRNE, CLPB, COA8, COMP, CTNNA3, CYP17A1, DDHD1, DIABLO, DNAAF1, DNAAF11, DNAAF19, DNAAF4, DNAJB6, DNAL1, DPY19L2, DRC1, DRC2, DYNC2I1, EFHC1, EIF4E, EYA4, FAM161A, FTO, HSD17B3, HYDIN, HYLS1, IFT122, IFT172, INSL3, JAG1, JAK3, KLHL10, LIPE, LMNB2, LYRM7, LZTFL1, MAK, MIB1, MIF, NDUFAF3, NKX2-6, NME8, NPHP1, NR0B1, ODAD2, ODAD3, PEX3, PHKG2, PLA2G6, POC1B, POMT2, PPM1D, PRKAG2, PROK2, PSMC3IP, RNASEH2A, RNF139, RPGRIP1, RSPH1, SLC13A5, SLC26A8, SLX4, SNCAIP, SPATA16, SPATA7, STAG3, SUFU, SYCP3, TBP, TCTN2, TRIM37, TRMT10A, TTBK2, TTC21B, VPS13A, WDPCP, WDR62, XK, ZMYND10, ZMYND15

Column: 10048_2017_509_MOESM4_ESM.xlsx-14_Mitochondria-Gene
Caption: full details of human disease and knockout mouse phenotype are provided in Online Resources **4**  List of human diseases associated with genes in each clusters (XLSX 45 kb)
Genes (32): ACO2, ATP5F1A, COX6B1, CYC1, CYCS, IDH3B, MFN2, MPC1, NDUFA10, NDUFA12, NDUFA9, NDUFB11, NDUFB3, NDUFB9, NDUFS1, NDUFS2, NDUFS3, NDUFS4, NDUFS7, NDUFS8, NDUFV1, NDUFV2, OGDH, PDHA1, SDHA, SDHB, SDHC, SUCLG1, TMEM70, UQCRB, UQCRC2, UQCRQ
